Source: Rummagene, which extracts columns of genes from supplementary tables. Genes are given as human symbols even where the study used another organism, and not in the table's order.

Genes (23): BIRC5 BUB1B CAT CCNB1 CCNB2 CDC20 DTL EHHADH GYS2 KIF20A MAD2L1 MCM2 MELK NCAPG PRC1 RFC4 RRM2 SERPINC1 SMC4 TOP2A TPX2 TTK ZWINT
Column: Table_9.docx-0-Genes
Caption: The majority of the hub genes for HCC have already been reported (**Supplementary Table 9**)  Biological functions of the hub genes in HCC  Click here for additional data file

Genes (24): BIRC5 BUB1B CAT CCNB1 CCNB2 CDC20 DTL EHHADH F13B KIF20A MAD2L1 MCM2 MELK NCAPG PCK2 PRC1 RFC4 RRM2 SERPINC1 SMC4 TOP2A TPX2 TTK ZWINT
Column: Table_8.DOCX-0-Gene_Symbol
Caption: an association of low expression of these genes with poor prognosis (Figure 5C and **Supplementary Table 8**)  Survival analysis for the rest of the hub genes  Click here for additional data file

Paper: PMC7561391
